Gene lists read by software from the paper's tables and supplementary files (Rummagene). Names were converted to human gene symbols, whatever the organism studied; row order is not kept.

Genes (661): FBRSL1, TLE5, DCAF5, SPEG, SPG11, SPTBN4, BCAT2, ELP3, SRPK1, TOX4, TMEM245, TSR2, HEBP1, IFT38, KCNA7, CLPB, DNAJA2, LSM14B, PCYT1A, KBTBD4, CARNS1, SMYD3, EML1, NOTUM, PEBP4, HTATSF1, STK33, NUDT16, CS, NEK9, DYNLL2, H1-2, PMPCA, OAZ2, DENR, CHADL, FARSB, PITRM1, BICD2, LMBRD2, NT5C1A, CDIP1, PANK4, MTFR1, ERLEC1, ZSCAN21, NKAP, MRPS6, KRABD3, TLK2, STEEP1, RPA1, EDC3, TBKBP1, ENTPD5, CDC34, TMLHE, ATP1A2, NBEA, EIF2B5, HNRNPUL2, TTLL11, MACF1, IGDCC4, MN1, SMYD4, BCKDK, MTCL1, CASQ2, CTF1, OGDH, PHF20L1, PDSS2, LUC7L2, AK3, ACAD10, UBE2H, DYM, BUD31, LSMEM2, AMPD1, SLC16A7, DHRS11, SLC4A1AP, DNAJC7, ACTR1B, ATP8A1, TARS2, FBXO21, BRD7, TXNL4B, SMYD1, BBS2, LRRC25, NOSIP, CPSF2, KANSL3, FOXO4, THSD4, HEY2, BMS1, COX15, ZDHHC7, SLU7, TFDP1, ZNF821, CD99L2, PIGS, BMI1, TSC22D1, PDE4DIP, GYS1, POMZP3, ALDH4A1, MVB12B, DCAF8, ELP4, ENAM, GDE1, DARS1, GGACT, SEC14L5, SLC2A8, NSUN2, ZSCAN31, ALKBH5, LRRN1, ZCCHC24, MAP2K7, SEMA4D, LMO4, ACTMAP, DUSP26, CUL4A, ASB1, RBM38, SRPRA, SNTB1, LSM14A, DMGDH, MTOR, TSLIG3B, UBE3B, SPAST, YJU2, SGF29, REPIN1, ST3GAL1, ZNF839, NOL9, SLC2A4RG, CFAP298, AHCYL2, TRIM3, DNPEP, ZNF672, EXTL3, BFAR, ALKBH1, NUCKS1, CPT2, FYCO1, ZNF768, THAP11, CUTA, PRICKLE3, SRP68, DR1, SLC25A23, FARP1, RSAD1, ZFP91, SRPK3, SMOX, MAP3K4, GHR, EPN2, FKBP8, ANAPC5, FHOD1, BCL2, UBE2L3, YWHAE, TLE1, MCCC1, ATP6V1B2, ATXN7L3B, PERM1, LZTS3, BABAM2, WDR5B, CCNI, DHCR7, ERCC3, LRIG1, ATXN10, XRCC6, TMEM65, PITPNM1, ARG2, RBBP7, ZNF423, POLR2C, PCBP1, TBCE, GCFC2, PPP1R3B, NEK10, DHODH, MEMO1, AGPAT3, CSNK2A1, KIAA0319L, LRPPRC, RAMP1, DNAJB6, GPI, ZNF41, SAMD14, DDX19A, FGF11, NAALADL2, NSRP1, DCK, PCBP2, FAM149A, ZNF664, ATP2B2, PRPH2, D2HGDH, PAGR1, NQO2, COG1, DNASE2, CCDC85C, KIF3C, POLE3, NUTM2A, GOLGA2, VTI1A, GAREM2, WDR37, TRIM37, FAM78A, AKT2, TTC7B, ACO1, ZBTB16, RITA1, UNC45B, TOMM34, CCDC106, TXNRD2, IFT81, DDHD2, MYH2, LRRC20, AKR7A2, MYOM1, ZNF853, NAP1L4, DNAAF9, SH2B1, GSTM4, ECEL1, BTBD9, UPK3A, FHOD3, LMOD3, THOC3, WFIKKN2, IRF2BP1, FBXO9, BRCC3, SMTNL1, RAB6C, DPF3, POLDIP2, PSMD1, NARS2, CAPZB, RAPSN, DENND5B, RXRA, MAMLD1, CLIP4, ECHDC3, CHAD, KIAA2013, USP32, SRA1, SYMPK, MEGF9, SGSM3, KCND3, MED13, CBX7, EPHB1, ST3GAL2, NTF4, KLHDC10, PYCR2, TMEM64, SSPN, TAB3, TFCP2, RNF185, SPG7, PAM, KDM1A, MEPCE, ACSL1, PEX14, ZNF526, TMEM170B, SNX19, GFPT1, RGS9BP, TM6SF1, CLCN4, NXPE3, ZFYVE28, TRAP1, TTC38, ADAMTSL2, ZNF710, PPARA, R3HDM1, UBE3C, OSBPL11, RXRB, IFRD2, SRGAP3, IP6K3, VAPB, TXLNB, JPH2, PDPR, ELAC2, EIF4B, RMDN1, LRRC42, HAGH, SH3BP5L, DCAF12, MAN2A2, DUSP3, ARFGEF1, GTF3C5, MRPL10, NFYC, TLE2, TMCC2, PHKG1, MYOZ3, FAM161B, FEM1A, MID1IP1, WRNIP1, ARHGEF4, AP4E1, EPM2A, CHMP7, CNNM4, RPUSD3, LCOR, PPP2R5B, TBX1, USP46, SUMO3, SNTA1, MID2, ILRUN, NR1D1, KCNN2, CNOT11, HADH, CASTOR2, RCAN2, CBX1, FAF1, UBE2G2, PSME3, HLCS, GUCD1, AGPAT1, LDB3, ZSWIM9, ANAPC1, RNF208, LRRC47, MOAP1, RNF121, ADAM9, OSBP2, MRPL38, MLH1, RNF123, ASH2L, SAC3D1, SMARCA2, SCRN3, CHDH, ZMYND12, KBTBD12, SYNPO, NKIRAS2, ZFTA, SLC9A2, WNT11, INTS7, CCDC22, SLC2A4, DIS3L, MAP3K3, ACSM5, TRAK1, ERBIN, ART5, ARHGAP44, PDXP, ZDHHC3, ADCY9, ARMH3, NEIL2, NAA35, TSPYL5, RHOT1, PDK1, SYPL2, PLCB1, SNRPD3, MRPS30, ALDH1L1, ELL, FZD5, GPATCH3, KPNA3, TPRG1L, CACNA1S, C19orf12, TEX2, SOBP, TCEA3, HDAC11, DENND4B, DNAJC13, H2AZ2, TXNRD3, TMEM108, NSUN5, EIF2AK1, DNAJC11, TMEM268, ANK2, HS6ST1, MEF2D, BANP, RAB5B, NUB1, ASCC2, PRKCA, NKAIN2, FRAS1, WDPCP, ETV3, SLC25A42, TUFM, LRRFIP1, DIP2C, TCAIM, SLC25A20, CRYL1, DAB2IP, PSEN2, HOXC4, ASB16, WASF3, ATP1B1, FITM2, OSGIN1, WDR62, CSNK2A3, GRB10, RAB12, NFYB, TNPO3, PGBD5, GPHN, PPP5C, ADI1, PTPRU, NLN, PPP1R26, RNF122, CAB39, HES1, PANK1, SPAG16, TMEM8B, DHPS, CLPX, THRA, ELOA, UBL7, AMACR, RASA4, ING1, FAM50B, MPI, CDYL, BCKDHA, TFG, METTL8, TLN2, C5orf22, FAM3A, THRB, RTCB, CBLL1, OSBPL1A, HDLBP, TBC1D14, CHMP3, NUDT3, ERGIC1, ZNF592, WDTC1, FKRP, BRMS1L, PDK2, DNAJC24, MTMR10, SLC9A6, PET117, RRP9, RPS6KB2, TUSC2, PPP3CC, G0S2, PSME3IP1, SLC41A3, RPUSD4, USP13, NUDCD3, POLR3B, FHL1, SCO1, IBA57, GCNT2, PFKFB4, ASB11, HPN, ZBTB18, AFG2B, CCHCR1, TFEB, ALAS1, SDR39U1, CYB5R5, PDXDC1, GPKOW, AP5S1, CMPK1, HDAC4, ADPRHL1, JUP, ACTN2, TRAPPC8, VPS35L, TSPYL1, NRL, ZHX3, BLTP2, BOD1L2, NAXD, ZNF641, PALLD, ZNF469, MAPK9, PRKAB2, GEMIN5, HCN1, KLHL21, FGGY, ST6GALNAC6, CAMK2A, PITHD1, EPRS1, MTMR14, TRMT2B, PNPLA2, TANGO6, CALM3, ARHGAP35, ADCY1, SRL, PARP1, MOCS1, PDZRN3, FANCM, XPO7, TRIM69, ACHE, COPZ1, FGFRL1, NOS1, PIAS1, ZBED1, GID4, SCARB1, APEH, RPH3AL, ABCF3, ARHGAP6, ACO2, ASB8, ANOS1, FBXL18, ACTR8, FXR2, CIAO1, MTF1, PINK1, MCM4, TMEM38A, IRGQ, MTHFD1, CROT, HERC1, ATP6V1E2, NLRX1, RBM27, ITSN1, CASP9, CAMK2G, AKAP1, TENM3, OCEL1, KLHL27, FZD7, SCAMP3, TMEM201, CDIN1, LONP2, ATIC, PDZD4, ERCC6L2, HEXD, SYS1, SLITRK4, SEPHS1, PGPEP1, ZNF784, RYR3, ZFAND3, DUS2, LONP1, TUBGCP4, IQSEC1, RASA4B
Column: aging-12-102653-s004..xlsx-M1-HGNC_gene_symbol
Caption: muscle (Figure 1). Lists of all genes comprising each module can be viewed in **Supplementary Table 1**

Genes (663): NAP1L4, YWHAE, ACSM5, PINK1, SMOX, NXPE3, TXNRD3, TLN2, TLK2, TSPYL1, ZSCAN31, BCL2, DDX19A, NKAP, SEMA4D, BCKDHA, CAB39, WDPCP, DCAF12, TMEM108, TSPYL5, BMI1, AMPD1, TBX1, DNAJB6, NUDCD3, ILRUN, PEBP4, SRA1, DMGDH, HEBP1, MCM4, ITSN1, PIAS1, PIGS, WASF3, SLC2A8, ARFGEF1, TTLL11, LRRC42, EML1, KPNA3, CCDC22, TBC1D14, CRYL1, NOL9, POLR2C, RNF123, HAGH, IBA57, ACO2, TMEM64, NARS2, PSME3IP1, NSRP1, UBE2G2, ALDH1L1, RXRB, SMARCA2, SMYD3, RPS6KB2, SMYD1, GGACT, SSPN, RASA4, NUB1, NAA35, MACF1, ATXN10, SMYD4, ZNF784, DENND5B, DYM, NBEA, NOTUM, NEIL2, REPIN1, MAP3K4, MTOR, ENAM, GPI, LDB3, ATP6V1B2, LCOR, CHMP7, TRIM37, TOX4, ZFTA, TMEM38A, STEEP1, MEF2D, SPEG, CDIN1, DCK, FRAS1, CIAO1, SYNPO, HDAC4, NR1D1, POMZP3, DCAF8, MVB12B, MTF1, YJU2, KCNA7, MID2, IQSEC1, EXTL3, TRIM3, PPP5C, FGGY, FZD7, LRRN1, TCEA3, PSME3, DUSP3, SRL, PSMD1, LUC7L2, UPK3A, ZNF641, KCND3, ZFAND3, ZNF526, SMTNL1, PALLD, PDPR, MTHFD1, CHMP3, DNAJC13, GDE1, LMOD3, TARS2, TLE5, GCFC2, CYB5R5, MAMLD1, SEPHS1, C5orf22, APEH, BCAT2, CUTA, BABAM2, KANSL3, CHADL, R3HDM1, CPT2, THSD4, CASP9, OSBPL1A, OSBPL11, TMEM8B, ELP3, PTPRU, ALDH4A1, DNAJC11, ATP2B2, SOBP, SNRPD3, ACTN2, SCRN3, PET117, SPAG16, TUSC2, KLHDC10, SNTA1, ADAMTSL2, ST3GAL2, CLPX, RGS9BP, ST3GAL1, GID4, ALKBH5, FZD5, PPARA, OAZ2, PPP1R3B, INTS7, FAM78A, BMS1, ZBED1, TCAIM, LSM14B, VTI1A, BOD1L2, FARP1, JPH2, LRIG1, LRRC20, ZMYND12, ATP6V1E2, STK33, NEK9, FGFRL1, GEMIN5, BLTP2, MYH2, RNF121, MRPS30, FAM161B, CHDH, FHOD3, PARP1, MED13, LMO4, PGPEP1, CPSF2, AKT2, TTC38, TMEM65, ALAS1, DNAJC24, POLE3, ACTR8, TBCE, TSC22D1, WDTC1, TM6SF1, AHCYL2, CUL4A, ASB1, PPP1R26, RNF122, EPN2, PFKFB4, PAM, FBRSL1, TSLIG3B, ASH2L, DPF3, TEX2, TPRG1L, PITPNM1, FITM2, BICD2, KLHL21, PCBP1, TMCC2, PMPCA, CMPK1, PDSS2, ACO1, TRAPPC8, SCO1, IRGQ, CLPB, MEPCE, PHKG1, ANOS1, ZFP91, DYNLL2, ATIC, SLC25A20, SLC9A6, CAMK2A, GPKOW, D2HGDH, CLIP4, AP5S1, SUMO3, PAGR1, ING1, MRPL38, OSGIN1, EPM2A, SYS1, MAN2A2, RASA4B, SAC3D1, CNNM4, DHCR7, THAP11, RAB5B, SLC9A2, GHR, XRCC6, MLH1, NEK10, HS6ST1, DNASE2, SLC16A7, BCKDK, KRABD3, BUD31, EPRS1, TLE1, DHPS, PANK4, IFT38, BANP, PRPH2, PDK2, SRPK3, ELL, TAB3, CHAD, THRA, SLC41A3, SRP68, HNRNPUL2, METTL8, PANK1, NSUN2, CDC34, ARHGAP35, ERCC3, DDHD2, ATXN7L3B, NLRX1, TLE2, UBL7, ETV3, KBTBD4, LRRC47, OGDH, ANAPC5, HLCS, ERLEC1, ZDHHC7, DNPEP, CDIP1, CSNK2A1, UBE3C, ADCY1, TMEM245, PGBD5, CCDC85C, MAP3K3, KLHL27, PDXP, USP13, IFRD2, FARSB, ART5, LRPPRC, ERCC6L2, AMACR, WFIKKN2, THOC3, RAPSN, NRL, CTF1, FBXL18, SPG7, ZFYVE28, ACTMAP, TANGO6, BBS2, ERBIN, TRMT2B, ECEL1, SCAMP3, ZSCAN21, ZNF821, TFG, PPP2R5B, RSAD1, PHF20L1, CSNK2A3, H2AZ2, RPUSD3, RXRA, GPHN, ELOA, ENTPD5, SLC2A4RG, IFT81, HOXC4, ZBTB16, ASB11, ADAM9, DHODH, TSR2, RAMP1, FAF1, TMEM268, WDR62, ZCCHC24, ZNF664, LZTS3, DAB2IP, AGPAT1, ZHX3, RCAN2, CD99L2, KCNN2, SLC25A23, RAB6C, PDK1, MPI, HTATSF1, WRNIP1, CARNS1, ZNF423, FBXO21, PDZD4, GRB10, ABCF3, NFYC, ANAPC1, IRF2BP1, SNX19, RYR3, OSBP2, AK3, SNTB1, MRPL10, SPTBN4, AKAP1, NTF4, TFEB, FYCO1, SYMPK, AP4E1, MEMO1, DCAF5, BFAR, WDR5B, FBXO9, GFPT1, ELP4, PCBP2, LSM14A, ARHGEF4, ACAD10, ASCC2, NOSIP, KDM1A, PITHD1, LRRC25, COPZ1, FAM50B, FAM3A, SRPK1, MAPK9, PNPLA2, PRKAB2, ADPRHL1, MEGF9, MRPS6, FHOD1, PDZRN3, CNOT11, ATP1B1, UBE2L3, FKBP8, SYPL2, HEXD, USP46, NUDT16, BTBD9, DENND4B, HDLBP, SGSM3, SCARB1, LMBRD2, DNAJC7, ARHGAP6, ZNF768, TUBGCP4, FXR2, EIF2AK1, TFDP1, NUTM2A, CFAP298, ELAC2, CASTOR2, LRRFIP1, SRPRA, RITA1, ACHE, FHL1, OCEL1, TMEM170B, ZDHHC3, CS, TOMM34, RPUSD4, TFCP2, NLN, CDYL, DNAJA2, BRCC3, NUDT3, GOLGA2, MN1, DUSP26, EIF4B, TMEM201, ERGIC1, THRB, HES1, MTMR10, C19orf12, NAALADL2, MCCC1, SLC25A42, SPAST, POLR3B, TENM3, SAMD14, MTMR14, NKIRAS2, PITRM1, AGPAT3, TRIM69, UBE2H, COX15, MYOM1, SLITRK4, AFG2B, WNT11, CBLL1, ECHDC3, GPATCH3, ATP8A1, CBX1, ACSL1, ATP1A2, CACNA1S, RAB12, H1-2, FANCM, KBTBD12, HEY2, EIF2B5, TUFM, KIAA2013, HADH, NFYB, MOCS1, SLU7, PLCB1, ACTR1B, DR1, GSTM4, CAMK2G, HERC1, CCDC106, RMDN1, FGF11, RTCB, ZBTB18, ZNF839, SH3BP5L, RPH3AL, PCYT1A, LSMEM2, DNAAF9, RBBP7, UBE3B, MTFR1, SLC4A1AP, RPA1, ST6GALNAC6, TRAK1, ASB8, RBM27, CLCN4, SDR39U1, LONP2, FKRP, TXNRD2, ZNF592, PYCR2, GTF3C5, MOAP1, DHRS11, MID1IP1, SH2B1, SPG11, JUP, DUS2, PDE4DIP, RRP9, SGF29, ANK2, ZNF710, SRGAP3, GCNT2, RBM38, BRMS1L, PDXDC1, IP6K3, FEM1A, BRD7, LONP1, WDR37, HCN1, SLC2A4, RNF185, PRKCA, ZNF41, PERM1, FAM149A, POLDIP2, NQO2, FOXO4, MYOZ3, ZNF672, TBKBP1, DARS1, KIF3C, CCHCR1, CAPZB, GYS1, KIAA0319L, USP32, MTCL1, NSUN5, GAREM2, RHOT1, DENR, UNC45B, IGDCC4, DIS3L, PEX14, GUCD1, CALM3, NAXD, TXLNB, DIP2C, PPP3CC, SEC14L5, CROT, EDC3, ARMH3, TTC7B, MAP2K7, KAT14, CASQ2, TXNL4B, NKAIN2, ADCY9, NOS1, ALKBH1, ARG2, AKR7A2, TRAP1, CCNI, PRICKLE3, RNF208, NT5C1A, PSEN2, ZNF853, NUCKS1, CBX7, VPS35L, COG1, G0S2, ZSWIM9, ARPIN, VAPB, HPN, TNPO3, HDAC11, ASB16, ZNF469, ADI1, ARHGAP44, TMLHE, EPHB1, XPO7
Column: aging-12-102653-s004..xlsx-M1-Corresponding_approved_gene_symbol
Caption: muscle (Figure 1). Lists of all genes comprising each module can be viewed in **Supplementary Table 1**

Genes (663): BRCC3, FBXO9, EPRS1, UNC45B, ZSCAN31, GOLGA2, LCOR, GTF3C5, CCDC22, SUMO3, HTATSF1, PPP3CC, EDC3, SYMPK, SMYD4, CRYL1, RPUSD3, DENR, TFG, POLR3B, WDR37, NSUN2, MN1, SCARB1, CALM3, MTOR, ZNF768, IRGQ, ZHX3, XPO7, SCRN3, RAB6C, SAC3D1, TSC22D1, PPP1R3B, RNF123, THRA, SEMA4D, NFYB, CHMP7, SYS1, BRD7, CSNK2A1, FGFRL1, WRNIP1, IRF2BP1, DHRS11, MTMR10, ACSL1, ADPRHL1, CFAP298, ZNF41, GHR, NBEA, PRKAB2, NLRX1, PIAS1, SMTNL1, SH3BP5L, ECHDC3, FARP1, GGACT, ST3GAL2, PDZD4, TCAIM, TBC1D14, WNT11, NEIL2, KCND3, H2AZ2, DYM, ZNF853, ASB16, REPIN1, MAN2A2, MOAP1, PITPNM1, PANK4, ANOS1, GCNT2, CDIP1, PFKFB4, RNF185, LMO4, BCAT2, PHF20L1, DNAJA2, RASA4, COX15, ST3GAL1, CROT, GSTM4, LSM14B, SRA1, R3HDM1, TCEA3, FITM2, RPS6KB2, TENM3, AK3, NFYC, RITA1, SPG11, LONP2, NUDT3, IP6K3, UBE3B, CAB39, CDYL, BLTP2, RNF208, ALDH4A1, PSMD1, FAM149A, ZDHHC7, DHPS, ARFGEF1, STK33, D2HGDH, DNASE2, DNAAF9, ADAMTSL2, C19orf12, PITHD1, KLHDC10, MID1IP1, TMEM8B, ACO2, RBM38, RXRB, ALAS1, DHODH, SLU7, HS6ST1, FBXO21, CASP9, POLDIP2, SLC16A7, SLC2A4, TRAPPC8, AMACR, THOC3, FAM161B, PHKG1, OSGIN1, LRRC42, TOMM34, CAMK2G, CTF1, RYR3, ACTR1B, ERCC6L2, SGF29, SLC41A3, MLH1, DNAJC24, HEY2, ATP6V1B2, ETV3, PDPR, PTPRU, HOXC4, TARS2, AKT2, RXRA, KIF3C, TMEM245, SYPL2, HEBP1, BCKDK, HNRNPUL2, SRGAP3, USP13, TANGO6, KAT14, CBLL1, WASF3, GPKOW, TOX4, NOS1, DIS3L, GYS1, FZD5, CS, CMPK1, FAM78A, MOCS1, PGBD5, LRPPRC, LDB3, ELL, ELP4, PDK2, PYCR2, RGS9BP, ART5, TMEM268, HDLBP, BANP, ARHGAP35, TMCC2, PLCB1, XRCC6, ZNF592, GCFC2, RAPSN, ALKBH5, MTCL1, ILRUN, ZBTB16, SNRPD3, FAM50B, ACSM5, FEM1A, TMEM170B, OSBPL11, CACNA1S, SRPK1, HES1, VTI1A, BRMS1L, SPG7, MEF2D, BCL2, ACAD10, THSD4, SPAST, KDM1A, MCCC1, MYOZ3, OCEL1, TLE1, MTHFD1, PNPLA2, CD99L2, DMGDH, ZNF784, SLC4A1AP, SLC25A20, RAB12, TRIM69, ASB11, ATP1B1, RBBP7, RSAD1, RPA1, MAP2K7, BTBD9, TBX1, LRRC25, CHMP3, EPM2A, TRAP1, CARNS1, H1-2, LMBRD2, PPARA, TEX2, SCO1, ARHGAP44, PSME3, DARS1, NTF4, FHOD1, LUC7L2, NKIRAS2, CHAD, WDR5B, ZBTB18, NOSIP, TUSC2, CPT2, TRIM3, RCAN2, DNAJC13, TSPYL5, TBCE, HCN1, SRPK3, WDPCP, RPUSD4, EPHB1, MYOM1, NLN, PPP1R26, SSPN, NRL, ITSN1, ASCC2, SMYD1, IQSEC1, SNTA1, TFCP2, ABCF3, ERLEC1, NEK9, UBL7, SRPRA, ATP1A2, FKBP8, SLC9A2, COG1, HDAC4, CLPB, CPSF2, ACHE, ENTPD5, NEK10, ING1, TLE2, NAA35, PCYT1A, PRPH2, PAM, THRB, MYH2, KANSL3, OSBP2, UBE2H, MRPL38, PEBP4, NUCKS1, BBS2, ACTMAP, CLCN4, GAREM2, NKAIN2, MEGF9, ANAPC5, ALDH1L1, GDE1, AGPAT1, NOL9, POLE3, RNF121, MED13, ASB8, PIGS, WDTC1, SH2B1, TAB3, SLC9A6, BFAR, DENND4B, TXNRD2, IGDCC4, YWHAE, GPHN, CHDH, NQO2, EIF2AK1, TFDP1, TMEM38A, ACO1, UPK3A, PRICKLE3, TNPO3, NR1D1, PDXP, ZDHHC3, RAMP1, LRRC47, PDSS2, TXNRD3, CIAO1, RTCB, CCNI, MAMLD1, ZNF821, MRPS30, IBA57, GPATCH3, OGDH, EIF2B5, EML1, MTMR14, SLC2A8, ZMYND12, TRIM37, JPH2, FARSB, CASTOR2, ATXN7L3B, NUDCD3, ELOA, DDX19A, DUSP26, MEMO1, POMZP3, NAP1L4, ST6GALNAC6, BMI1, IFT38, TMEM108, BUD31, WDR62, SPTBN4, MAP3K4, SEPHS1, AKR7A2, KLHL27, SYNPO, NXPE3, BCKDHA, MTF1, SNTB1, RHOT1, FOXO4, WFIKKN2, BICD2, DR1, HEXD, SEC14L5, KLHL21, LRRFIP1, SAMD14, FRAS1, PDE4DIP, ALKBH1, CBX7, AFG2B, PGPEP1, TSLIG3B, ADAM9, YJU2, ZNF469, ZBED1, SPEG, ARG2, TXNL4B, RPH3AL, ATP8A1, NUTM2A, ANAPC1, KIAA0319L, PDK1, NUB1, ZSCAN21, SGSM3, DPF3, ARHGAP6, LONP1, DCAF12, IFT81, TMEM65, KCNN2, BMS1, ERCC3, DENND5B, HPN, UBE3C, CSNK2A3, FYCO1, NKAP, CAPZB, TLK2, CASQ2, BOD1L2, ENAM, KBTBD4, STEEP1, TTC7B, TM6SF1, TRAK1, ZCCHC24, MRPS6, PSME3IP1, MID2, ZNF641, EXTL3, DYNLL2, ATP2B2, APEH, ZNF526, RMDN1, KBTBD12, NARS2, ZNF839, ECEL1, FKRP, DIP2C, PITRM1, UBE2L3, GPI, PSEN2, FGGY, RBM27, MPI, ASH2L, PPP2R5B, CUL4A, NUDT16, IFRD2, RAB5B, TLE5, TLN2, KRABD3, SNX19, CUTA, PCBP2, DNPEP, DDHD2, SRP68, AKAP1, KPNA3, DAB2IP, SRL, ZNF710, EPN2, TMLHE, FXR2, GRB10, THAP11, ZNF664, ARMH3, AP4E1, SMYD3, ATIC, ANK2, GID4, FHL1, LSMEM2, DNAJC7, TMEM201, DNAJC11, CCDC85C, TPRG1L, CNOT11, TTC38, PET117, CDC34, DHCR7, LSM14A, LRIG1, C5orf22, SMARCA2, NAALADL2, TUBGCP4, PMPCA, CLPX, UBE2G2, ZNF423, FHOD3, MVB12B, ASB1, ZFTA, TXLNB, TSR2, ELP3, AGPAT3, DNAJB6, FZD7, ADI1, NAXD, VAPB, EIF4B, LRRN1, NSUN5, MAP3K3, PINK1, PERM1, LZTS3, FAF1, TTLL11, MARS1, CCHCR1, PDZRN3, ARHGEF4, SLC25A23, ACTR8, KCNA7, SMOX, MRPL10, ATP6V1E2, USP46, CDIN1, TMEM64, PCBP1, CAMK2A, NSRP1, HAGH, PANK1, AHCYL2, HERC1, PEX14, ERGIC1, ZFAND3, TRMT2B, ATXN10, INTS7, HADH, MEPCE, CCDC106, CYB5R5, HLCS, KIAA2013, DUSP3, ADCY1, PARP1, LMOD3, PDXDC1, CHADL, TBKBP1, PPP5C, ZFYVE28, ADCY9, GUCD1, AP5S1, POLR2C, OAZ2, NOTUM, FBXL18, FANCM, PALLD, SLC2A4RG, NT5C1A, ZNF672, CBX1, DUS2, ZFP91, METTL8, DCAF5, SCAMP3, SPAG16, RNF122, ACTN2, SOBP, BABAM2, TFEB, ARPIN, TUFM, ZSWIM9, DCK, TSPYL1, SDR39U1, SLITRK4, FGF11, FBRSL1, VPS35L, DCAF8, RASA4B, USP32, GFPT1, OSBPL1A, AMPD1, PAGR1, MCM4, SLC25A42, FAM3A, CLIP4, ELAC2, RRP9, ERBIN, JUP, MTFR1, G0S2, CNNM4, MAPK9, PRKCA, GEMIN5, HDAC11, COPZ1, LRRC20
Column: aging-12-102653-s004..xlsx-M1-Associated_HGNC_ID
Caption: muscle (Figure 1). Lists of all genes comprising each module can be viewed in **Supplementary Table 1**

Genes (662): WDR62, POLE3, PPP1R26, ASB16, ADAM9, TRAPPC8, NAA35, UBL7, MID1IP1, RITA1, GUCD1, LCOR, VPS35L, JUP, SMARCA2, BMS1, NUDT3, HEXD, INTS7, BRMS1L, RAB6C, RPH3AL, SYS1, LMO4, CASQ2, PCBP2, KRABD3, NTF4, PDZD4, NOS1, PDK2, DUSP3, TUBGCP4, AKR7A2, IGDCC4, AKT2, NBEA, GGACT, TSR2, TTC38, EXTL3, EML1, TRAK1, DYNLL2, TSLIG3B, ASH2L, PSME3, FAM161B, AK3, SMYD4, HES1, UPK3A, CALM3, CHMP7, USP13, SEPHS1, DIP2C, DUSP26, PET117, LRIG1, UBE2H, MOCS1, CD99L2, BRCC3, BFAR, TEX2, OSBPL11, MTMR14, SLC2A4, ANOS1, FAM78A, TFDP1, KIAA2013, TRIM37, MARS1, AFG2B, RXRB, SMTNL1, BCKDHA, CHDH, IQSEC1, SRPK1, UBE2G2, TTC7B, R3HDM1, DNAJC13, ALAS1, ATP1B1, TBKBP1, CSNK2A1, MTMR10, AMPD1, EPM2A, SLC25A20, APEH, SMYD1, CNNM4, PFKFB4, BICD2, ADCY1, STK33, TNPO3, LRPPRC, EDC3, SNX19, FZD5, ANK2, RNF123, HLCS, ERGIC1, ADCY9, TBC1D14, FXR2, WNT11, DNAJC24, FBXO9, CAPZB, KLHL21, COG1, HNRNPUL2, SNRPD3, FAM149A, TMEM201, DYM, RASA4, PITHD1, SPAG16, BCL2, WRNIP1, TUSC2, CHMP3, DIS3L, LRRFIP1, FAM3A, PDK1, MYOZ3, HCN1, SEMA4D, NR1D1, ZNF784, CCDC106, COX15, RCAN2, CMPK1, LRRN1, ILRUN, HDAC11, TAB3, TRAP1, SDR39U1, TMEM245, THSD4, USP46, PANK4, ARHGEF4, ATP8A1, CDIP1, ERCC6L2, LRRC20, ERCC3, KBTBD12, YWHAE, NSUN5, ART5, EIF2B5, AP4E1, ING1, TOX4, MTHFD1, AGPAT1, BCAT2, BLTP2, FANCM, DHPS, PPP3CC, ADI1, PITRM1, IFT38, ZSCAN21, LONP1, PEBP4, ZFAND3, ZBTB16, SPTBN4, LRRC25, POMZP3, PDSS2, IRGQ, RGS9BP, SMOX, POLR2C, JPH2, ITSN1, DNAJA2, NEK10, KCNN2, SH2B1, NRL, FZD7, OGDH, CYB5R5, TMCC2, LRRC42, EPHB1, SAMD14, STEEP1, SRL, PLCB1, GFPT1, PPARA, PRKAB2, TSPYL5, SCRN3, ZNF526, GPI, FARP1, ACTMAP, SSPN, ARMH3, CBX7, SNTB1, TM6SF1, ALDH4A1, SCO1, LMBRD2, MAPK9, KLHDC10, CHAD, GHR, BABAM2, NOTUM, METTL8, RXRA, LSMEM2, ADAMTSL2, NKIRAS2, CCNI, ACO1, DPF3, TLN2, NEIL2, CCDC22, NQO2, MN1, ZNF641, LSM14A, SH3BP5L, FHOD1, CTF1, ENTPD5, SCARB1, SMYD3, DENND4B, NEK9, C5orf22, ZMYND12, MAP3K3, MRPS30, NOSIP, G0S2, ST3GAL1, BANP, SLC25A42, GDE1, CSNK2A3, PPP5C, FYCO1, ASCC2, ECEL1, TXLNB, CROT, GPKOW, IFRD2, ATP6V1B2, KIF3C, MRPL10, ADPRHL1, DAB2IP, CUTA, RMDN1, OSGIN1, SLC2A4RG, DR1, CACNA1S, NUDCD3, ARG2, DNAAF9, UBE2L3, WFIKKN2, SPEG, PALLD, TSC22D1, CUL4A, PCBP1, SUMO3, WDTC1, VTI1A, SLC41A3, TENM3, PMPCA, PPP1R3B, ZNF839, PNPLA2, DNASE2, PHKG1, EPN2, NKAIN2, PAM, LZTS3, ZDHHC3, RASA4B, CLPB, DDX19A, BOD1L2, ZFP91, PARP1, CAB39, KBTBD4, PINK1, PANK1, MTOR, ZNF853, SEC14L5, TMEM268, NLN, CRYL1, GEMIN5, ATP2B2, WDPCP, RAB12, GAREM2, FEM1A, ETV3, BRD7, REPIN1, MAN2A2, PGBD5, KCNA7, ARHGAP44, PDE4DIP, TMEM108, FKRP, CAMK2G, NUDT16, IBA57, MYOM1, RAMP1, ZNF821, ELP4, LSM14B, OCEL1, TFEB, KANSL3, NXPE3, CNOT11, BBS2, NARS2, ACHE, ZNF664, AP5S1, SRA1, THAP11, NFYC, TMEM64, ATP6V1E2, ACTR8, VAPB, MPI, MAP2K7, TRIM69, CASP9, NAXD, OAZ2, CLCN4, TXNL4B, RAPSN, CDC34, SLC4A1AP, PDXDC1, ANAPC5, COPZ1, ZNF768, MEGF9, RYR3, PCYT1A, TARS2, PDZRN3, ALKBH5, SLC9A2, RBM27, NLRX1, NAALADL2, CDIN1, NUTM2A, WASF3, ACAD10, THOC3, DHODH, GOLGA2, ACO2, SLC16A7, ZNF469, FITM2, TRMT2B, ACSL1, SCAMP3, CPT2, GPHN, LRRC47, MCCC1, AGPAT3, RTCB, GYS1, FAM50B, IRF2BP1, DHCR7, FAF1, PIAS1, TPRG1L, CFAP298, DNAJC11, SPG7, KAT14, RSAD1, GRB10, DCAF12, CIAO1, ATP1A2, UBE3C, RPS6KB2, ASB8, SGF29, SRGAP3, CARNS1, RPA1, DUS2, TCEA3, ALKBH1, TBX1, HS6ST1, KLHL27, XRCC6, RNF121, D2HGDH, HOXC4, LONP2, ARFGEF1, HERC1, NUB1, ZNF423, FBXO21, MCM4, THRB, MEMO1, GSTM4, ASB1, DCAF5, FARSB, TMEM65, PSMD1, FBRSL1, PITPNM1, SPAST, MTFR1, CDYL, PRKCA, FHL1, SAC3D1, CLPX, FRAS1, LDB3, ASB11, H1-2, HEBP1, DCK, MRPL38, RPUSD3, CHADL, FGGY, ZNF592, SGSM3, TRIM3, ATXN7L3B, POLR3B, MED13, ARPIN, FGFRL1, RHOT1, BMI1, EPRS1, MTF1, MRPS6, DENND5B, DNPEP, UBE3B, ST6GALNAC6, RNF122, SOBP, HPN, DCAF8, SRP68, MVB12B, SYPL2, ACSM5, IFT81, PEX14, LUC7L2, HDLBP, GCFC2, SYNPO, KCND3, HADH, HEY2, FHOD3, WDR37, GCNT2, DNAJB6, MAMLD1, TSPYL1, CBLL1, DHRS11, ENAM, NOL9, LMOD3, BTBD9, OSBPL1A, ELAC2, EIF4B, ERBIN, NT5C1A, EIF2AK1, USP32, ST3GAL2, MID2, AHCYL2, GID4, TLK2, TLE2, HTATSF1, SLC25A23, ZSCAN31, NSRP1, THRA, TLE5, POLDIP2, AMACR, TXNRD3, CPSF2, SPG11, FOXO4, PRICKLE3, NKAP, ATIC, ZBED1, OSBP2, CAMK2A, CCHCR1, SNTA1, ZFTA, ATXN10, ABCF3, SLC2A8, CLIP4, HDAC4, PSEN2, ZSWIM9, ELOA, NSUN2, RNF208, KDM1A, CCDC85C, NUCKS1, PAGR1, RRP9, RNF185, FKBP8, ZCCHC24, DNAJC7, PIGS, TFG, HAGH, PTPRU, DENR, PERM1, SRPRA, ZDHHC7, NFYB, DARS1, RPUSD4, ANAPC1, ZHX3, AKAP1, ZBTB18, RAB5B, TUFM, RBBP7, IP6K3, PYCR2, MLH1, MAP3K4, DMGDH, ELP3, YJU2, PSME3IP1, TANGO6, MEF2D, CBX1, ZNF41, TLE1, CS, SLU7, PGPEP1, BCKDK, TOMM34, ERLEC1, TMEM38A, ECHDC3, SLITRK4, ZNF710, PRPH2, DDHD2, C19orf12, ZNF672, KIAA0319L, TMLHE, PHF20L1, SLC9A6, BUD31, SRPK3, PDPR, WDR5B, ALDH1L1, GTF3C5, MTCL1, PPP2R5B, GPATCH3, H2AZ2, TFCP2, XPO7, FGF11, TCAIM, TXNRD2, ARHGAP35, TMEM8B, TTLL11, TMEM170B, KPNA3, FBXL18, MOAP1, CASTOR2, ELL, MEPCE, ARHGAP6, ZFYVE28, PDXP, RBM38, ACTN2, ACTR1B, MYH2, SYMPK, NAP1L4, UNC45B
Column: aging-12-102653-s004..xlsx-M1-Associated_Ensembl_ID
Caption: muscle (Figure 1). Lists of all genes comprising each module can be viewed in **Supplementary Table 1**

Genes (56): SCPEP1, HLA-B, IRF9, PLAAT4, PSMB9, UBA7, HFE, GBP1, IGF2, UBE2L6, DLK1, HLA-DRA, PARP12, LIME1, BTN3A1, IFI35, CMPK2, HLA-DMB, HLA-DQA1, SPOCK2, PARP9, IRF1, PDE3A, FLT3LG, NMI, LYSMD2, HLA-DOA, BTN3A2, GJD3, ZCCHC9, HLA-F, TAP1, HLA-C, HLA-A, RPS6KA2, CD74, RNASET2, STAT1, HLA-DPB1, APOL1, HLA-DMA, PSMB8, NLRC5, CIITA, TPK1, PARP14, B2M, IFIT3, PSME1, ATF5, BATF2, TAP2, HLA-DPA1, BTN3A3, HLA-DRB1, PSME2
Column: aging-12-102653-s004..xlsx-M2-HGNC_gene_symbol; aging-12-102653-s004..xlsx-M2-Corresponding_approved_gene_symbol
Caption: muscle (Figure 1). Lists of all genes comprising each module can be viewed in **Supplementary Table 1**

Genes (55): CD74, IFIT3, PARP9, BTN3A2, NMI, PDE3A, IRF1, PLAAT4, IGF2, HLA-DOA, HLA-A, HLA-DMA, IRF9, HLA-B, HLA-DPA1, BTN3A3, BATF2, GBP1, B2M, UBE2L6, GJD3, PSME2, LYSMD2, CMPK2, SCPEP1, FLT3LG, HLA-DQA1, ATF5, HLA-DRB1, APOL1, PSMB8, TAP2, IFI35, UBA7, HLA-DRA, HLA-DPB1, HLA-DMB, LIME1, HLA-F, RNASET2, TPK1, DLK1, ZCCHC9, CIITA, BTN3A1, TAP1, RPS6KA2, STAT1, HLA-C, PARP14, NLRC5, PARP12, SPOCK2, PSME1, PSMB9
Column: aging-12-102653-s004..xlsx-M2-Associated_HGNC_ID; aging-12-102653-s004..xlsx-M2-Associated_Ensembl_ID
Caption: muscle (Figure 1). Lists of all genes comprising each module can be viewed in **Supplementary Table 1**

Genes (967): PTRH1, DBNDD2, PHETA1, ACTR1A, TEAD3, SLC4A2, FAM120A, RHBDD3, PPP2R3B, ZNF414, ARF6, MAGED2, NMT1, SARAF, MVK, PSMD3, SLC6A6, ERBB2, PACSIN3, TMEM102, ASMTL, SENP3, SZRD1, ZNF703, PSMB2, SPNS1, CLPTM1, ATP9A, PIGQ, MARK4, RHBDD2, KIZ, PACS1, PIK3R2, MED26, IPO4, MVD, TNIP1, ALAD, EML2, ZFAND2B, VAC14, AP3B1, ATOSB, FAM120AOS, B4GALT7, LMO2, RETREG2, GNAS, MACROH2A1, CENPB, CC2D1A, WSCD1, DEAF1, C11orf68, MAPKAPK3, GBE1, SLC35A4, SLC25A15, DDX54, R3HDM4, LHPP, TKFC, H2AC18, DGKG, WASHC5, CTU1, ENTREP3, LOC100996696, B3GALT6, DNAJC5, MEF2C, NOA1, NOC4L, ABCG1, MMP24OS, TAF6L, RMND5B, HAPSTR1, ANXA7, NFKBIB, RIC8A, MARK3, ZNF362, CPSF4, MBD5, AKR1A1, RUVBL1, FURIN, SART1, MBD2, GNA11, WRAP73, HECTD3, TMEM222, LYNX1, GPATCH4, CCR10, MUS81, PEX16, MVB12A, UBAP1, INTS15, PEDS1, SLC24A3, AHCY, CCDC137, PLCD3, PLBD2, MYG1, H2AX, NUDT14, PYM1, FRZB, ENTPD6, CTU2, CUL7, CAPN1, TMEM161A, BAP1, TYW1, MICU1, TUBA4A, INPP5K, SND1, MTG2, MYADML2, DNASE1L1, ATP1B4, EPN1, NAPRT, TCEAL3, ZNHIT2, CDK11B, MAP2K5, PDLIM7, PLIN3, DCLRE1A, HACL2, F8A3, MIER2, INHBB, SNX12, GNPDA2, SYNGR2, ZNF428, PDCD2L, CRELD1, FLRT2, RCC1, HDAC3, JPT1, IRAK2, DUSP29, MAP7D1, RNASEH1, KLHL30, NHLRC1, NFKBIE, MICALL1, LRRC38, NINJ2, IRF7, POMGNT2, ZBTB7A, MED16, ATAD3C, MAP3K7, SYNC, IL13RA1, RBCK1, RGMA, ZNF581, ZNRD2, NELFB, CAMK2B, ALDH1B1, SLC27A4, NCAPH2, R3HDM2, PPP4C, ARMC7, JOSD2, IQSEC2, MED24, UBXN2B, SREBF2, DCPS, GGA1, CDKN2D, DPP9, CSNK2A2, UXS1, CHP1, INAFM1, DOHH, PORCN, SLC43A2, STN1, MCAT, NDST1, DVL2, SPSB3, ADCK5, DGCR8, PTDSS1, MSX2, CCT6B, ASB13, ARRDC1, SLC39A1, SMG9, SET, ADAMTSL4, INSYN1, GSR, ZRSR2, TMEM184A, CDH15, YY1, STK11, RIN1, POLD2, PWWP2B, SNPH, EHD1, EIF3C, JMJD4, WNK2, ASAP3, WDR70, DMPK, TBL3, CHID1, ZER1, BBLN, PYCR3, ZNF865, EXOC3, GRINA, TRPC4AP, TAF9B, CHST10, RNPS1, H2AC19, DDAH1, PRKACG, TRAPPC1, POLR3H, ARHGEF37, VPS26C, SSBP4, TCEA2, SH2B2, PUSL1, AMFR, ADRM1, DHX34, ADISSP, BLCAP, TMEM259, PSMC5, COPS7A, SELENON, ZNF444, DDX19B, FLOT2, PRR16, IL17RC, HMCES, POLD1, GSS, GPC1, RANBP9, H2AC6, GBP2, DCTD, SMPD1, WIPI2, TRAF2, ENDOV, KCTD5, CLCN7, GET4, ALDH9A1, TSEN34, FBXO31, ZFPL1, KATNAL1, FOXO6, EBNA1BP2, TPGS1, ZFPM1, ALG12, OPA3, DENND1A, AGPAT2, CCZ1B, AP2A1, GFUS, RRP7A, CDKN2B, CFAP410, SGSM2, TESK1, PADI2, ZNF628, TSC2, VOPP1, PAK4, POLR3E, ABCF2, STK25, NACC1, ZDHHC1, LYRM9, CSK, DMTN, KXD1, SNAI3, PNPLA6, LYPLA2, CHMP1A, TUBA4B, NES, PACS2, SMARCB1, ANXA11, PGAM5, CIZ1, COMT, CAPNS1, EIF5AL1, YDJC, TELO2, GAS6, MIIP, STK40, SLC10A3, TBC1D25, PLEKHM2, GPC4, BSG, RAB11FIP3, ALG3, GNB1L, SURF2, HRC, LLGL1, DYNC2I1, PDIA6, ZNF598, TBC1D17, PLXNA1, KIAA1143, ABCB6, CTBP1, POLR1E, RAB1B, AAMP, SUGP1, ZNF213, HMGN2, QSOX1, PPDPF, CD2BP2, IMPDH2, ZNF787, PPP6R2, FAM222B, CTSA, PBLD, EFCAB14, HNRNPF, IPO7, FAM89B, ABCD1, ERCC2, EXOSC5, INAFM2, BAG6, SLC35A2, VARS1, SPINDOC, DGAT1, GSK3A, CD320, FIBP, RXYLT1, PAK6, TRABD, ZNF524, CFAP263, PPP1R3F, KHDRBS3, DTNB, DYNC2I2, PPP2R1A, FEN1, SIAH2, NEURL4, ZC2HC1C, STOML1, TSPAN7, AP1B1, SNAP47, MAP4K4, GMPPA, DDOST, CACTIN, GDF11, RFFL, RAB40B, CRTC1, POMGNT1, MTA1, WSB2, AKT1S1, HNRNPCL1, LRFN4, RFNG, SPDYE3, SPATA20, FAM50A, MLLT11, KLC1, LRRC56, DDA1, STK24, MPPE1, FOXK2, ABCA2, DVL3, FAM53B, ATP13A2, MTSS2, SLC25A10, SERINC2, UBXN6, KMT5A, CAMK2D, TPD52L2, ASS1, PIGT, MLLT1, RNF220, PABPC4, RBM42, SMOC1, ZNF185, USP5, POFUT1, CSTB, FIZ1, SLC25A44, LIN54, CNTFR, ZNF696, DNAAF5, CLN6, AP1M1, WDR74, PTDSS2, TRIM39, AP2M1, PLA2G4F, ABCB10, MROH1, PEX10, LMNB2, ZNF219, MBD1, WDR25, RHOBTB2, CTNNBL1, BCL2L13, ACD, MPV17L2, IQCE, SEPTIN9, DDN, IMPACT, ZDHHC24, NFKBIL1, NOMO3, SARS2, P3H4, GSE1, TMEM131L, ME1, SQOR, AACS, CORO6, TRAF3, PPP1R37, CRTAP, MOSPD3, ALDH3A2, AGAP3, PAFAH1B3, CDK2AP2, APEX2, APOM, ASPSCR1, GRAMD1A, MMS19, DMWD, TPRN, TMCO4, CARM1, SLC22A23, IPO13, STX4, H2BC21, C6orf62, ABCB8, CARS1, NR1H2, RPS6KA4, DEDD, RHOT2, RUVBL2, NOP53, TECPR1, TCF3, RNF20, PRKCSH, ZGPAT, AGT, TEX261, SPATS2L, MYH14, APRT, KCNT1, GRK2, EVPL, NUP88, SLC40A1, DTD1, ANAPC2, LENG1, RABEP2, TRIM72, G6PC3, MLF2, ARFRP1, TNFAIP1, SLC39A13, PIM3, PLA2G4C, SH3GLB2, ANO8, BOP1, ZNF197, ESS2, ANO10, SLBP, SH3GLB1, EFTUD2, YBEY, NOMO2, USB1, RNF167, PSMC4, FAAP100, BBS4, MTCH1, CREB3, HDGFL2, ATXN7L3, DKC1, SDF4, LRP3, FLYWCH1, CACNB1, DRG2, PRKACA, MAPRE3, NUCB1, AKT1, RABGGTA, DHX37, GRAMD1B, SLC39A3, FZD9, EIF3CL, TOR1B, FHIP2B, GDI2, ZBTB17, APH1A, RALGAPA2, PBX2, SLC35C1, EHBP1L1, HM13, DAZAP1, CNPPD1, NF2, TTLL12, GPR107, AARS2, DYRK1B, DAGLA, NAPA, THAP7, GTPBP2, RNF215, DPP7, FANCE, YIF1A, TMEM177, NCLN, PUF60, TEDC1, DHRS7, TALDO1, FN3K, COBL, SETD6, APLN, BORCS5, SREBF1, RIPOR1, TBC1D9B, DNAJB12, SLC66A2, PRKAR1B, SBF1, ABCA3, STEAP3, MCRIP1, MAZ, RFC2, CSNK2B, GART, ENTR1, HSD17B8, FTSJ3, RNH1, SSRP1, ABHD16B, RING1, OGFOD3, LOC102724200, LNP1, USP35, NCDN, TTC9, KCTD2, PREB, TOLLIP, TADA2B, NRBP1, LRPAP1, EEFSEC, LRWD1, R3HCC1, ANXA6, RHBDF2, WDR5, TADA3, PTP4A2, ZBTB47, KLC2, CHRND, CHML, MYOD1, CHAF1A, SMG5, PTOV1, ATP6V0C, MCU, MAD2L2, IGHMBP2, TBC1D22A, PEMT, FAM204A, TOGARAM2, PHLDA3, BCAR3, ANKRD9, RNPEPL1, GPS2, CITED4, ADCK2, MYBBP1A, GALNT2, FAAP20, DALRD3, SH3RF3, PRMT1, HMG20B, UBE2D2, TNS3, CERS1, NAA60, RNF10, TRIM41, HOMER3, KCNJ11, CACNG1, ESRRB, MAPK8IP1, ADPRS, DECR2, CYRIB, ZNRF2, ANKRD13B, KCNMA1, YKT6, MARCHF9, MAPT, TMEM18, RPUSD1, GLT1D1, TRMT61A, SCX, SERPINF1, C1orf216, PICK1, ZBTB7B, GINS2, ARMC5, EEF2, TP53I13, PHAF1, MAD1L1, RGL2, ATP6AP1, GPR137, TMBIM1, GMPPB, PPM1G, TSSC4, RTL8B, DFFA, PNKP, BUD23, ADPRH, DNAJB2, CTDP1, RNF19B, FBL, PSMD2, SNX8, EVI5L, ANKRD33B, SGCA, SLC35E1, BECN1, CENPH, SLX9, ELK1, DGKQ, TIGD7, UIMC1, ARF1, UCK1, SMS, EEF1A2, ATP6V0E2, PEX39, CSNK1G2, ABLIM2, RALBP1, SMARCA4, DDX41, PRPF31, PROB1, ASRGL1, ADCY2, DNM2, BRD9, PTP4A3, CACFD1, PEPD, C8orf82, ARL8A, POLRMT, TBCB, ZDHHC5, SAMD1, ULK3, RABL6, SLC35E4, NOC2L, HS1BP3, TOM1, YARS1, EPS15L1, PDAP1, ARSG, ILF3, CDK5, AGFG2, SURF6, YIPF3, SIL1, LARGE1, CDK11A, NNMT, ST6GALNAC4, SCRIB, TCEAL4, HTRA2, GAA, PTK2B, RIMKLA, MYOM3, APBA3, LSM12, NCKAP5L, CYREN, HK1, F8A1, BIN1, KATNB1, EXOC7, CYB5R3, SGCD, UCHL1, GLTP, HDGF, UBE2R2, NOMO1, DOK5, FAM234A, NLE1, GPAA1, EIF5A, PA2G4, TOP2B, ZNRF1, DUS1L, ZNF16, ITPK1, NPLOC4, TSEN54, DDRGK1, SLC38A12, SNAP29, DNAJC2, FLOT1, SLC48A1, ATG7, ARSB, BMERB1, DBNDD1, MAGED1, PDF, CCNF, RER1, TYW1B, PCGF6, EIF3D, VIPR2, F8A2, MSRA, ZNF593, PPP1CA, COQ4, DYSF, POMT2, PEX5, RNF166, UBTD1, DDR1, DYNC1I1, UNG, FPGS, TMEM25, MED27, ZBTB22, CSTPP1, DNAJC30, VPS26B, PODXL2, MANEAL, NUPR1, EEF2KMT, PPP2R5D, DHX30, C6orf47, AP2S1, CSNK1D, TBC1D10B, GNPTG, CACNG6, CHST12, ARMC6, DNTTIP1, PRUNE2, SLC2A5, HGS, ATG9A, ARPP21, NHEJ1, TMED2, C6orf120, EMD, PKNOX2, RNF31, PC, CYP11A1, PLAAT3, INTS11, RAB11B, NUTM2B, RAC1, CHRNB1, YIPF2, SLC44A2, FBXW5, GNB2, SIRT6, TAF10, SNAPC2, VCP, VPS28, LSS, GTPBP3, INPPL1, PHF19, NFE2L1, JSRP1, C12orf43, OTUB1, TUBG1, NSFL1C, TCF25, LOC102723728, ATP6V0D1, SMYD5, LRFN3, SNRPB, OGFR, CAMTA2, PPP1R11, AREL1, EXOC4, MCOLN1, JMJD8, H2AJ, MMP15, SDF2L1, EIF3I, SRF, KIF1C, UBE2Q1, CADM4, ZNF496, FTSJ1, HPS1, RAPGEF1, CDH13, SHMT2, AAR2, EID2, EIF2B2, RIOX2, DAXX, SCARB2, SCN1B, KREMEN1, GRN, COPG2
Column: aging-12-102653-s004..xlsx-M3-HGNC_gene_symbol
Caption: muscle (Figure 1). Lists of all genes comprising each module can be viewed in **Supplementary Table 1**

Paper: PMC6977671 (part 1 of 10)
